Paper: PMC9267307
Gene lists read by software from the paper's tables and supplementary files (Rummagene). Names were converted to human gene symbols, whatever the organism studied; row order is not kept.

Column: tnsci-2022-0227.nxml--MCC
Caption: were used as the final key genes, namely, TP53, GSK3B, XPO1, UBE2I, and DHX15 (**Table 2**)  Top five key genes identified by different calculation methodsTP53XPO1PPP2CAUBE2IGSK3B
Genes (5): KHDRBS1 TP53 DHX15 HNRNPU GSK3B

Column: tnsci-2022-0227.nxml--Degree
Caption: were used as the final key genes, namely, TP53, GSK3B, XPO1, UBE2I, and DHX15 (**Table 2**)  Top five key genes identified by different calculation methodsTP53XPO1PPP2CAUBE2IGSK3B
Genes (5): XPO1 DHX15 TP53 UBE2I GSK3B

Column: tnsci-2022-0227.nxml--DMNC
Caption: were used as the final key genes, namely, TP53, GSK3B, XPO1, UBE2I, and DHX15 (**Table 2**)  Top five key genes identified by different calculation methodsTP53XPO1PPP2CAUBE2IGSK3B
Genes (5): KIF15 TRIP11 KLC1 CAPZA1 MED14

Column: tnsci-2022-0227.nxml--MNC; tnsci-2022-0227.nxml--EPC
Caption: were used as the final key genes, namely, TP53, GSK3B, XPO1, UBE2I, and DHX15 (**Table 2**)  Top five key genes identified by different calculation methodsTP53XPO1PPP2CAUBE2IGSK3B
Genes (5): TP53 GSK3B UBE2I PPP2CA XPO1
